Paper: PMC5020517
Source: Rummagene, which extracts columns of genes from supplementary tables. Genes are given as human symbols even where the study used another organism, and not in the table's order.

Column: 12950_2016_Article_139.nxml--Abbreviation
Caption: experimentally. RT-qPCR was carried out as follows: initial denaturation step at 95 °C for **1**  Sequences of Primers and conditions used in quantitative reverse transcriptase-polymerase chain reaction (RT-qPCR)GAPDHACANCOL2A1COL1A1MMP3MMP9MMP13iNOS
Genes (7): ACAN, COL1A1, COL2A1, GAPDH, MMP13, MMP3, MMP9
